Paper: PMC8138656
Gene lists read by software from the paper's tables and supplementary files (Rummagene). Names were converted to human gene symbols, whatever the organism studied; row order is not kept.

Column: ijsc-14-2-191.nxml--Gene
Caption: (25). After that, qRT-PCR was performed to identify the expression patterns of selected genes (**Table 1**)  The primers list of PCROct4Sox2Klf4c-MycnSox2nKlf4TEATCRABP2NCSTNDESPAX6PTGS2MMP9CCNB1CCNB2CXCL8IGFBP3CCNA2PLK1VEGFCCKS2RRM2CDC20TP3IFK67PCNACASP7S100A4VIMHSP47ACTA2ICAM1LYVE1CLDN7EPCAMCDH1
Genes (28): ACTA2, CASP7, CCNA2, CCNB1, CCNB2, CDC20, CDH1, CKS2, CLDN7, CRABP2, CXCL8, DES, EPCAM, ICAM1, IGFBP3, LYVE1, MMP9, MYC, NCSTN, PAX6, PCNA, PLK1, PTGS2, RRM2, S100A4, SERPINH1, VEGFC, VIM
